Paper: PMC6516731
Gene lists read by software from the paper's tables and supplementary files (Rummagene). Names were converted to human gene symbols, whatever the organism studied; row order is not kept.

Column: pone.0216899.s008.xls-Control-Unnamed_0
Caption: done and the clinical data are given in the supplementary data (S2 Table and **S1 File**)  Clinical data of participants recruited in the study.(XLS)  Click here for additional data file
Genes (13): BBS9, C12orf57, C2, C3, C4A, C5, C6, C7, C9, NUCLEOLIN, PLAC8, SUPT20H, TBL1XR1
